Paper: PMC8662732
Source: Rummagene, which extracts columns of genes from supplementary tables. Genes are given as human symbols even where the study used another organism, and not in the table's order.

Column: Table_4.xlsx-List_of_candidate_genes-Candidate_genes
Caption: Click here for additional data file
Genes (587): AACS AARS2 AATF ABAT ABCC1 ABCC2 ABCD3 ABCG4 ACACA ACAD10 ACCS ACO1 ACO2 ACOT11 ACSF2 ACSL3 ACSL5 ACTG1 ACTR3C ADAMTS13 ADAMTS7 ADCY2 ADCY8 ADCYAP1R1 ADD1 ADGRL2 ADIPOR1 ADORA3 ADSL AGBL4 AGL AGR2 AIFM1 AIG1 AK4 AKAP6 AKT2 ALDH1A3 ALYREF ANGPT1 ANKS4B ANO1 AP1S3 APBB1 APC ARHGAP12 ARHGEF6 ARID5B ARRB1 ARSB ASAH2B ASPA ATF2 ATG16L2 ATP11A ATP5MC3 ATP6V0A4 ATP6V1A ATR ATRN ATXN1 AUH AVP BACH2 BAG3 BAIAP2L1 BANK1 BBS2 BCAT1 BMP2K BPHL BPNT1 BTRC C1RL CACNA1D CACNA1G CACNA1I CACNB2 CACNG2 CALCOCO2 CAMK2A CAMK2G CAPN3 CAVIN3 CCDC88B CCND3 CCR1 CCR7 CCS CCT2 CCT8 CD300H CD300LD CD36 CD4 CD47 CD59 CD83 CDC25B CDC42BPA CDH3 CDKN1A CDKN2AIP CEMIP CERS6 CFP CFTR CHIA CHMP6 CHORDC1 CIT CLEC16A CLEC5A CLEC7A CLNK CNKSR3 CNOT7 CNTFR CNTN1 COL1A1 COL4A3 COL4A4 COL6A3 COMMD3-BMI1 COX7B CPPED1 CRYM CSNK1A1 CSRP3 CTNS CTPS1 CTPS2 CXADR CYBC1 CYP7B1 DAG1 DCLRE1A DCLRE1B DCPH1 DDX3X DEGS1 DEPTOR DGKB DGKH DGKI DHX15 DLC1 DLG5 DMD DNAJB6 DNAJC2 DOCK1 DOCK10 DOCK8 DOCK9 DOK5 DONSON DPYD DUOX2 DUOXA2 DUSP10 DUSP14 DUSP4 DYSF ECPAS EEA1 EFHC2 EIF3B ELMO2 ELOVL4 ELOVL5 EML1 EMSY ENG ENTPD7 EPAS1 EPCAM EPHA4 EPHB1 EPHB6 ERBB4 ERCC4 ESCO2 ESR1 ETV6 EYA2 F10 F11R FA2H FAM168A FANCM FARSB FASN FBXO31 FBXO38 FGF13 FGF3 FGFR2 FGL1 FKBP4 FNTA FOLR2 FOSL1 FOXK2 FOXN1 FOXN3 FRMD8 FRS2 FTO FUCA2 GAB2 GABRA5 GART GCLM GDF6 GFI1B GFRA4 GLP2R GNA12 GNAQ GPAM GPATCH3 GPC1 GPC3 GPM6A GPR83 GRB2 GREM1 GRK7 GRM1 GYG1 HADH HAO2 HAVCR1 HDAC9 HEY1 HGFAC HIBCH HMGN1 HSD17B12 HTR4 HVCN1 IDH3G IFFO1 IFNE IFNW1 IL10RB IL12RB2 IL17B IL23R IL4R IL7R INSIG2 IST1 ITFG2 ITGA2B ITGA8 ITPR2 JARID2 JMJD1C KAT2A KCMF1 KCNK2 KDM5B KLRD1 KLRK1 KMO KMT2C KPNA3 KRAS KSR1 LAMA3 LAMP2 LAPTM4B LARS2 LDB2 LIFR LIMD1 LIPI LNX1 LONP2 LOXL1 LPAR5 LPIN1 LRIG2 LRP5 LRRC32 LRRC8C LRRK1 LYAR MAD2L2 MAGI1 MAGI2 MAGI3 MAML3 MAOB MAP2K4 MAP3K4 MAP4K3 MAPK4 MARK1 MAVS MBP MDH1 ME1 MEF2A MEIS1 MGAT5 MMP12 MMRN1 MMS22L MORC1 MORC3 MPP2 MSMP MSR1 MTHFD1L MTHFS MTM1 MTR MTUS1 MYH9 MYL12A MYO7A MYSM1 N4BP1 NAALAD2 NAPEPLD NARS2 NCF4 NCOR2 NDC1 NDUFA1 NDUFC2 NDUFS8 NECTIN4 NEIL1 NFKBIE NFYB NHEJ1 NHERF1 NKAP NLRX1 NOS1 NOX3 NPC1 NPLOC4 NRBF2 NSMCE2 NTRK2 NTRK3 NUB1 NUP54 NUP85 OBSCN ODC1 OPRM1 OSBPL1A OSBPL3 OTC OTOP1 OTUB2 P2RY12 PAAF1 PACRG PAK1 PANK2 PAQR3 PARP1 PARPBP PARS2 PAX6 PC PCCA PDE4B PDGFRB PDIK1L PEDS1 PFKFB3 PGM3 PHLPP2 PIANP PIK3AP1 PKHD1 PLA2G4E PLAGL1 PLCL2 PLEKHM2 PLPP4 PMM1 PMS1 PNKD POLB POLR3A POLR3H POMT2 POT1 PPA1 PPARGC1B PPEF2 PPM1L PPP3CA PRDM11 PRKAA2 PRKCE PRKDC PRKG1 PRKG2 PROS1 PRP4K PRR5 PRR5L PSMB2 PSMB6 PSMB9 PTGFR PTGR3 PTPN12 PTPN3 PTPN5 PTPN6 PTPRB PTPRC PURB QDPR RAB1B RAB37 RACGAP1 RAD51B RALB RAP2A RAPGEF2 RASGRF1 RBBP7 RBFOX2 RCAN1 RCAN3 RCSD1 RET RFC3 RFTN1 RGL1 RIN3 RNASEH2B RNF13 RNF19B RNF216 RNFT2 ROCK1 ROR1 RPS6KA2 RSF1 RTN4R RUNX2 RUNX3 RWDD3 RXFP1 SACK1D SAXO1 SCAMP1 SCARB1 SCD5 SCIN SCP2 SEMA4D SEMA5A SEPTIN6 SERP2 SERPINE1 SGK2 SH2B3 SH3PXD2A SLC12A2 SLC25A21 SLC26A2 SLC30A10 SLC38A9 SLC39A8 SLIT1 SMYD2 SND1 SNX27 SOCS7 SOS1 SP3 SPAG9 SPINK5 SPP1 SPRING1 SRPX SSBP3 ST6GALNAC3 STK26 STK3 STK33 STX12 STX8 STXBP1 SUCLA2 SUCNR1 SUSD4 SYCP2 SYT7 SZT2 TADA2A TAFA4 TAOK1 TAT TCF7L2 TDG TENT2 TENT4A TERF1 TESK2 TIAM1 TIPE3 TJP1 TKFC TLE4 TLN2 TMBIM6 TMEM109 TMEM131L TMTC4 TNRC6B TNRC6C TOP1 TP63 TPD52L1 TRAF1 TRAF5 TRIM25 TRIM44 TRIM62 TRIM64B TRIM77 TRPC6 TSC1 TTC4 TTK TUBA8 TUSC3 TXN2 TYR TYRO3 TYSND1 UBA6 UBE2J1 UBE2NL UBE2T UBE4B UCP2 UGGT2 UMODL1 UNC93B1 UPP1 UROC1 USP16 USP43 USP46 USP6NL VIPR2 VPS13C VPS37A VPS37C VPS45 VTCN1 VWF WASF3 WASL WDR35 WDR59 WDTC1 WNK2 WNT10A WNT6 WNT7A WNT7B WWP2 WWTR1 XRCC6 ZBTB38 ZFAND6 ZMYND11 ZNF335 ZNF367 ZYX

Column: Table_3.xlsx-Hoja1-Transcription_Factor
Caption: Click here for additional data file
Genes (5): ARNT2 BRMS1L MED12L SUPT3H TRIM25

Column: Table_7.xlsx-Pig_QTL_database-GENE_NAME
Caption: Click here for additional data file
Genes (152): ABCC4 ACACA ACSL3 ACSL5 ACTG1 ACTR3C ADAMTS13 ADCY2 ADCY8 ADIPOR1 AGPAT3 AIFM1 AKT2 ANGPT1 ARNT2 ATP6V1A ATXN1 AVP BANK1 BRMS1L BTRC CACNA1D CCND3 CCR1 CCR7 CD36 CD4 CLEC16A CLNK CNOT7 COL1A1 COL4A3 CXADR DEPTOR DGKB DGKH DGKI DOCK1 DUSP10 DUSP14 DUSP4 EPHA4 ERBB4 FASN FGF13 GNAQ GRB2 GREM1 GRM1 GRM8 HABP4 IFNE IFNW1 IL10RB IL12RB2 IL4R IL7R IRS1 ITGA2B ITPR2 KAT2A KMT2C KRAS LPAR5 LPIN1 LRP5 LYAR MAGI1 MAGI2 MAGI3 MAML3 MAP4K3 MED12L MEIS1 MGAT5 MMRN1 MTM1 MTR MYH9 MYL12A NCOR2 NEURL1 NHERF1 NHLRC2 NPLOC4 NTRK2 OLA1 OTOP1 P2RY12 PAQR3 PDE4B PDGFRB PHACTR2 PKHD1 PLA2G4E PNKD PPARGC1B PPEF2 PPP3CA PRKCE PRKDC PRKG1 PRKG2 PROS1 PRR5 PSMB2 PSMB9 PTGFR PTPN6 PTPRC RALB RAP2A RAPGEF2 RASGRF1 RET ROBO2 ROCK1 RUNX3 SACK1D SCD5 SH2B3 SLC30A10 SLC38A9 SOS1 SP3 SPINK5 SPP1 STXBP1 SUPT3H SUSD4 TIAM1 TIPE3 TLN2 TMEM131L TNRC6B TNRC6C TRAF5 TRIM25 TSC1 TSPEAR TXN2 TYRO3 VWF WASF3 WDR59 WNK2 WNT10A WNT6 WNT7B WWP2 XRCC6 ZMYND11

Column: Table_7.xlsx-Human_GWAS_Catalog-ENSEMBL_ID_HUMAN; Table_7.xlsx-Human_GWAS_Catalog-GENE_NAME
Caption: Click here for additional data file
Genes (85): ABCC4 ACACA ACSL5 ADAMTS13 ADIPOR1 AKT2 ANGPT1 ATXN1 BANK1 BTRC CACNA1D CCND3 CCR7 CD36 CLEC16A COL1A1 COL4A3 CXADR DEPTOR DGKH DOCK1 DUSP14 GAB2 GNA12 GRM1 IL10RB IL12RB2 IL4R IL7R IRS1 ITGA2B ITPR2 KAT2A LPAR5 MAGI1 MAGI2 MAML3 MAP3K4 MED12L MEIS1 MGAT5 MYH9 NCOR2 NEURL1 NHERF1 NPLOC4 OLA1 P2RY12 PAQR3 PDE4B PDGFRB PKHD1 PNKD PPEF2 PRKAA2 PRKCE PRKDC PRKG1 PSMB9 PTGFR PTPRC RALB RET ROBO2 RUNX3 SCD5 SERPINE1 SH2B3 SLC30A10 SLC38A9 SP3 SPINK5 SUPT3H SZT2 TLN2 TMEM131L TNRC6B TNRC6C TRPC6 TYRO3 VWF WASF3 WDR59 WNT7B WWP2

Column: Table_7.xlsx-Human_GWAS_Catalog-REPORTED_GENE_S
Caption: Click here for additional data file
Genes (67): ABCC4 ABO ACSL5 ADAMTS13 ADIPOR1 AKT2 ANGPT1 APOL1 ATXN1 BANK1 BMP2K BTRC CACNA1D CCND3 CCR7 CD36 CLEC16A COL1A1 CXADR DEPTOR DGKH DUSP14 GAB2 GNA12 IL10RB IL12RB2 IL4R IL7R IRS1 ITGA2B ITPR2 LPAR5 MED12L MEIS1 MGAT5 MYH9 NCOR2 NEURL1 NHERF1 NPLOC4 OLA1 PDGFRB PKHD1 PNKD PRKAA2 PRKCE PRKDC PTPRC RALB RET RUNX3 SCD5 SERPINE1 SH2B3 SLC30A10 SPINK5 SUPT3H SZT2 TLN2 TMBIM1 TMEM131L TNRC6B TRPC6 TYRO3 VWF WNT7B WWP2

Column: Table_7.xlsx-Human_GWAS_Catalog-MAPPED_GENE
Caption: Click here for additional data file
Genes (73): ABCC4 ACSL5 ADIPOR1 AKT2 ANGPT1 ATXN1 BANK1 BTRC CACNA1D CCND3 CCR7 CD36 CLEC16A COL1A1 CXADR DEPTOR DGKH GAB2 GNA12 GRM1 IL12RB2 IL4R IL7R IRS1 ITGA2B ITPR2 LPAR5 MAGI1 MAGI2 MAML3 MAP3K4 MED12L MEIS1 MGAT5 MYH9 NCOR2 NEURL1 NHERF1 NPLOC4 OLA1 PAQR3 PDE4B PDGFRB PKHD1 PNKD PPEF2 PRKAA2 PRKCE PRKDC PRKG1 PTGFR RALB RET ROBO2 RUNX3 SCD5 SERPINE1 SH2B3 SLC30A10 SLC38A9 SP3 SUPT3H SZT2 TLN2 TMEM131L TNRC6B TNRC6C TRPC6 TYRO3 VWF WDR59 WNT7B WWP2
